Paper: PMC2873473
Source: Rummagene, which extracts columns of genes from supplementary tables. Genes are given as human symbols even where the study used another organism, and not in the table's order.

Column: 1471-2164-11-241.nxml--Symbol
Caption: The analysis of the differentially expressed genes at time point **1**  PGE2-synthesizing enzymes and differentially expressed genes in selected significant GO categories (1-3 h)PGE2-synthesizing enzymesPTGESPTGES2PTGES3PTGS2GO category: Positive regulation of I-kappaB kinase/NF-kappaB cascadeAPOL3IKBKEFLNANUP62TICAM2CD40TLR3TFGF2RRIPK2TNFRSF10BTNFSLC20A1TRIM38BIRC2GJA1RELAGO category: Positive regulation of JNK cascadeEDA2RTAOK3HIPK2
Genes (24): APOL3 BIRC2 CD40 EDA2R F2R FLNA GJA1 HIPK2 IKBKE NUP62 PTGES PTGES2 PTGES3 PTGS2 RELA RIPK2 SLC20A1 TAOK3 TFG TICAM2 TLR3 TNF TNFRSF10B TRIM38

Column: 1471-2164-11-241-S3.XLS-GO_0002520-symbol
Caption: and significant GO categories are presented in the additional material (Additional files 1, 2, **3**)  Additional file 3Complete lists of differentially expressed genes in the significant GO categories at 1 h of TNFα stimulation. The differentially expressed genes of each significant GO category are listed on a separate worksheet, labeled with the GO category number  Click here for file
Genes (14): BCL3 BCL6 BPGM CSF2 DYRK3 ETS1 ID2 IL6 NFKB2 NFKBIA NOTCH2 RELB TNF ZFP36

Column: 1471-2164-11-241-S3.XLS-GO_0006350-symbol
Genes (96): ADRB2 ARID1B ATXN1 ATXN7 BCL3 BCL6 BTG2 CALR CCNL1 CEBPD CITED2 DDX54 E2F7 EREG ERF ESR1 ETS1 FOXF2 FOXQ1 FUBP3 GTF2H4 GZF1 HES1 HINFP HLX HMOX1 ID1 ID2 IL6 IRF1 KDM2A KLF10 KLF3 KLF4 KLF7 KLF9 MAFK MSC MXD4 NAB1 NCOA2 NCOA7 NFE2L2 NFKB1 NFKB2 NOCT NOTCH2 NR1D1 NR2C2 NR2F2 NR4A2 NR4A3 NRG1 PARP15 PAX3 PAX9 PCGF5 PNRC1 POU2F1 PTMA REL RELB RIPK2 SATB2 SERTAD2 SERTAD3 SIX5 SOD2 SOHLH2 SOX9 SQSTM1 TBX2 TBXT TCEANC2 TFAP2A TFAP2C TLE4 TNF TXNIP ZBTB21 ZEB2 ZNF135 ZNF215 ZNF227 ZNF253 ZNF267 ZNF281 ZNF407 ZNF436 ZNF460 ZNF503 ZNF562 ZNF655 ZNF66 ZNF697 ZNF703

Column: 1471-2164-11-241-S3.XLS-GO_0006355-symbol
Genes (88): ADRB2 ARID1B ATXN7 BCL3 BCL6 BTG2 CALR CCNL1 CEBPD CITED2 DDX54 E2F7 ERF ESR1 ETS1 FOXF2 FOXQ1 FUBP3 GTF2H4 GZF1 HES1 HINFP HLX ID1 ID2 IL6 IRF1 KDM2A KLF10 KLF3 KLF4 KLF7 KLF9 MAFK MSC MXD4 NAB1 NCOA2 NCOA7 NFE2L2 NFKB1 NFKB2 NOTCH2 NR1D1 NR2C2 NR2F2 NR4A2 NR4A3 PARP15 PAX3 PAX9 PCGF5 PNRC1 POU2F1 REL RELB SATB2 SERTAD2 SERTAD3 SIX5 SOD2 SOHLH2 SOX9 SQSTM1 TBX2 TBXT TFAP2A TFAP2C TLE4 TNF TXNIP ZBTB21 ZEB2 ZNF135 ZNF215 ZNF227 ZNF253 ZNF267 ZNF281 ZNF407 ZNF436 ZNF460 ZNF503 ZNF562 ZNF655 ZNF66 ZNF697 ZNF703

Column: 1471-2164-11-241-S3.XLS-GO_0006366-symbol
Genes (36): ADRB2 BCL3 BCL6 CEBPD CITED2 ERF FOXF2 GTF2H4 GZF1 HES1 HLX ID1 ID2 IRF1 KLF10 KLF3 KLF7 KLF9 MSC MXD4 NCOA2 NFE2L2 NFKB1 NOCT NR2F2 NR4A2 PAX3 REL SOD2 SOX9 SQSTM1 TBXT TFAP2A TFAP2C TNF ZNF281

Column: 1471-2164-11-241-S3.XLS-GO_0006915-symbol
Genes (42): ADRB2 BBC3 BCL3 BCL6 BIRC2 BIRC3 BTG2 CALR CCL2 CSF2 CSRNP1 DDIT4 DLG5 ESR1 GADD45A GADD45B GDNF HMOX1 IER3 IL6 NFKB1 NFKBIA NOTCH2 PAX3 PIM1 PLEKHF1 PMAIP1 PPP1R15A RASSF5 RIPK2 RNF7 RTN4 SEMA6A SOCS3 SOD2 SOX9 SQSTM1 TNF TNFAIP3 TNFRSF10B TNFSF9 TRAF1

Column: 1471-2164-11-241-S3.XLS-GO_0006916-symbol
Genes (15): BIRC2 BIRC3 CCL2 CSF2 ESR1 GDNF HMOX1 IER3 NFKB1 NOTCH2 RNF7 RTN4 SOCS3 TNF TNFAIP3

Column: 1471-2164-11-241-S3.XLS-GO_0006950-symbol
Genes (47): ADRB2 AKR1B1 APCS BBC3 BCL3 BCL6 BDKRB1 BDKRB2 BIRC2 BTG2 CCL2 CFB CHST2 CITED2 CLEC7A CXCL1 CXCL2 CXCL3 CXCL8 DUSP1 EDN1 EREG ERRFI1 GADD45A GADD45B GPR68 GTF2H4 HBEGF HILPDA HMOX1 IL6 IRAK2 MICB NFKB1 NINJ1 PLAU PPP1R15A PTX3 RAD1 RBM24 RIPK2 RNF7 SMG1 SOD2 SQSTM1 TNFAIP6 ZFP36

Column: 1471-2164-11-241-S3.XLS-GO_0006954-symbol
Genes (22): ADRB2 APCS BCL6 BDKRB1 BDKRB2 CCL2 CFB CHST2 CLEC7A CXCL1 CXCL2 CXCL3 CXCL8 GPR68 IL6 IRAK2 NFKB1 PTX3 RBM24 RIPK2 TNFAIP6 ZFP36

Column: 1471-2164-11-241-S3.XLS-GO_0007165-symbol
Genes (67): ABL2 ACOT11 ADAP2 ANGPT2 ARFRP1 ARL4C ARL5B BBC3 BCAR3 BCL3 BCL6 CD83 CILK1 CLEC7A DDIT4 DDX54 DLG5 DUSP1 DUSP4 ESR1 GADD45B GDNF GRTP1 HACD1 HBS1L HMOX1 IRAK2 ITSN2 KLF9 MCC NCOA2 NFKB1 NFKB2 NR2F2 NR4A2 OPHN1 PATJ PLAU PLK2 PMAIP1 PRKAB1 PTGES RABL2B RANGAP1 RAPH1 RASSF5 RCAN1 REL RIN3 RIPK2 RRAD SH2D3A SOD2 SPRY1 SPSB1 SQSTM1 TBC1D8B TBXT TFAP2A TICAM1 TNF TNFAIP3 TNFAIP6 TNFSF9 TRAF1 TRIP10 ZFP36

Column: 1471-2164-11-241-S3.XLS-GO_0007243-symbol
Genes (25): ADRB2 BCL3 BIRC2 CCL2 CILK1 DUSP4 EDN1 FGFR1 GADD45B HMOX1 IFNAR2 IRAK2 NFKBIA PLK2 REL RIPK2 S1PR2 SH2D3A SOCS3 SQSTM1 TICAM1 TNF TNFAIP3 TNFRSF10B ZFP36

Column: 1471-2164-11-241-S3.XLS-GO_0007275-symbol
Genes (78): ADAP2 ADRB2 ANGPT2 BCL3 BCL6 BIRC2 BPGM CCL2 CHST2 CILK1 COL1A2 COL8A1 CSF2 CXCL1 CXCL8 DYRK3 EREG ETS1 FGF5 FGFR1 FOXF2 FOXQ1 GADD45B GDNF GZF1 HACD1 HBEGF HES1 HLX HMOX1 ID1 ID2 IL6 KDR KLF10 KLF3 KLF4 KLF9 LIF LRP1 MAFK MOG NFKB2 NFKBIA NGF NINJ1 NOTCH2 NR2C2 NR4A2 NRG1 NRP2 OPHN1 OSR1 PAX3 PAX9 PDPN PIM1 PTMA RCAN1 RELB RNF113A RTN4 RTTN SEMA6A SIX5 SMN1 SNAI1 SOHLH2 SOX9 TBX2 TFAP2A TNF TTL UTRN WNT5B ZEB2 ZFP36 ZNF267

Column: 1471-2164-11-241-S3.XLS-GO_0008219-symbol
Genes (45): ADRB2 AMIGO2 ATXN1 ATXN7 BBC3 BCL3 BCL6 BIRC2 BIRC3 BTG2 CALR CCL2 CSF2 CSRNP1 DDIT4 DLG5 ESR1 GADD45A GADD45B GDNF HMOX1 IER3 IL6 NFKB1 NFKBIA NOTCH2 PAX3 PIM1 PLEKHF1 PMAIP1 PPP1R15A RASSF5 RIPK2 RNF7 RTN4 SEMA6A SOCS3 SOD2 SOX9 SQSTM1 TNF TNFAIP3 TNFRSF10B TNFSF9 TRAF1

Column: 1471-2164-11-241-S3.XLS-GO_0008283-symbol
Genes (40): ADAMTS1 ADRB2 BCL6 BTG2 CDKN2B COL8A1 CSF2 CXCL1 CXCL8 DLG5 EDN1 EREG ERF ETS1 FGF5 FTH1 HBEGF HES1 HMOX1 IL6 KLF10 KLF4 LIF LRP1 LRPAP1 MXD4 NAP1L1 NFKBIA NOTCH2 PIM1 POLD4 RIPK2 S1PR2 SOX9 TBX2 TBXT TGFBI TNF TNFSF9 TRIB1

Column: 1471-2164-11-241-S3.XLS-GO_0008285-symbol
Genes (15): ADAMTS1 BCL6 BTG2 CXCL1 CXCL8 DLG5 ETS1 FTH1 HMOX1 IL6 KLF10 KLF4 MXD4 NOTCH2 TNF

Column: 1471-2164-11-241-S3.XLS-GO_0009605-symbol
Genes (31): ADRB2 APCS BCL6 BDKRB1 BDKRB2 CCL2 CDKN2B CFB CHST2 CLEC7A CXCL1 CXCL2 CXCL3 CXCL8 EREG GPR68 HBEGF HMOX1 IL6 IRAK2 NFKB1 NINJ1 OPN1LW PLAU PTX3 RBM24 RIPK2 STC2 TNF TNFAIP6 ZFP36

Column: 1471-2164-11-241-S3.XLS-GO_0016481-symbol
Genes (22): ATXN1 BCL3 BCL6 EREG FOXF2 GZF1 HES1 ID1 ID2 KLF10 KLF3 KLF4 MXD4 NAB1 NCOA2 NRG1 POU2F1 SOX9 TBX2 TNF ZEB2 ZNF281

Column: 1471-2164-11-241-S3.XLS-GO_0019219-symbol
Genes (95): ADRB2 ARID1B ATXN1 ATXN7 BCL3 BCL6 BTG2 CALR CCNL1 CEBPD CITED2 DDX54 E2F7 EDN1 EREG ERF ESR1 ETS1 FOXF2 FOXQ1 FUBP3 GTF2H4 GZF1 HES1 HINFP HLX HMOX1 ID1 ID2 IL6 IRF1 KDM2A KLF10 KLF3 KLF4 KLF7 KLF9 MAFK MSC MXD4 NAB1 NCOA2 NCOA7 NFE2L2 NFKB1 NFKB2 NOTCH2 NR1D1 NR2C2 NR2F2 NR4A2 NR4A3 NRG1 PARP15 PAX3 PAX9 PCGF5 PNRC1 POU2F1 REL RELB RIPK2 SATB2 SERTAD2 SERTAD3 SIX5 SOD2 SOHLH2 SOX9 SQSTM1 TBX2 TBXT TFAP2A TFAP2C TLE4 TNF TXNIP ZBTB21 ZEB2 ZFP36 ZNF135 ZNF215 ZNF227 ZNF253 ZNF267 ZNF281 ZNF407 ZNF436 ZNF460 ZNF503 ZNF562 ZNF655 ZNF66 ZNF697 ZNF703

Column: 1471-2164-11-241-S3.XLS-GO_0019222-symbol
Genes (101): ADRB2 ARID1B ATXN1 ATXN7 BCL3 BCL6 BTG2 CALR CCNL1 CDKN2B CEBPD CITED2 DDX54 E2F7 EDN1 EREG ERF ESR1 ETS1 FOXF2 FOXQ1 FUBP3 GTF2H4 GZF1 HES1 HINFP HLX HMOX1 ID1 ID2 IL6 IRF1 KDM2A KLF10 KLF3 KLF4 KLF7 KLF9 MAFK MSC MXD4 NAB1 NCOA2 NCOA7 NFE2L2 NFKB1 NFKB2 NOTCH2 NR1D1 NR2C2 NR2F2 NR4A2 NR4A3 NRG1 PARP15 PAX3 PAX9 PCGF5 PNRC1 POU2F1 PTX3 REL RELB RIPK2 SATB2 SERTAD2 SERTAD3 SIX5 SOCS3 SOD2 SOHLH2 SOX9 SQSTM1 TBX2 TBXT TFAP2A TFAP2C TLE4 TNF TRNAU1AP TXNIP UBE2D3 UEVLD ZBTB21 ZEB2 ZFP36 ZNF135 ZNF215 ZNF227 ZNF253 ZNF267 ZNF281 ZNF407 ZNF436 ZNF460 ZNF503 ZNF562 ZNF655 ZNF66 ZNF697 ZNF703

Column: 1471-2164-11-241-S3.XLS-GO_0031324-symbol
Genes (25): ATXN1 BCL3 BCL6 CDKN2B EDN1 EREG FOXF2 GZF1 HES1 ID1 ID2 IL6 KLF10 KLF3 KLF4 MXD4 NAB1 NCOA2 NRG1 POU2F1 SOX9 TBX2 TNF ZEB2 ZNF281

Column: 1471-2164-11-241-S3.XLS-GO_0032774-symbol
Genes (90): ADRB2 ARID1B ATXN7 BCL3 BCL6 BTG2 CALR CCNL1 CEBPD CITED2 DDX54 E2F7 EREG ERF ESR1 ETS1 FOXF2 FOXQ1 FUBP3 GTF2H4 GZF1 HES1 HINFP HLX ID1 ID2 IL6 IRF1 KDM2A KLF10 KLF3 KLF4 KLF7 KLF9 MAFK MSC MXD4 NAB1 NCOA2 NCOA7 NFE2L2 NFKB1 NFKB2 NOCT NOTCH2 NR1D1 NR2C2 NR2F2 NR4A2 NR4A3 PARP15 PAX3 PAX9 PCGF5 PNRC1 POU2F1 REL RELB SATB2 SERTAD2 SERTAD3 SIX5 SOD2 SOHLH2 SOX9 SQSTM1 TBX2 TBXT TFAP2A TFAP2C TLE4 TNF TXNIP ZBTB21 ZEB2 ZNF135 ZNF215 ZNF227 ZNF253 ZNF267 ZNF281 ZNF407 ZNF436 ZNF460 ZNF503 ZNF562 ZNF655 ZNF66 ZNF697 ZNF703

Column: 1471-2164-11-241-S3.XLS-GO_0043067-symbol
Genes (32): ADRB2 AMIGO2 BBC3 BCL3 BCL6 BIRC2 BIRC3 BTG2 CALR CCL2 CSF2 DLG5 ESR1 GDNF HMOX1 IER3 IL6 NFKB1 NOTCH2 PIM1 PLEKHF1 PMAIP1 RIPK2 RNF7 RTN4 SOCS3 SOD2 SOX9 TNF TNFAIP3 TNFRSF10B TRAF1

Column: 1471-2164-11-241-S3.XLS-GO_0048523-symbol
Genes (26): AMIGO2 BIRC2 BIRC3 CCL2 CSF2 DDIT4 DST ESR1 GADD45A GDNF IER3 IRF1 MACF1 MCC NFKB1 PIM1 PPP1R15A RASSF5 RNF7 RTN4 SERTAD2 SERTAD3 SOCS3 SOD2 TGFBI TNFAIP3

Column: 1471-2164-11-241-S3.XLS-GO_0050789-symbol
Genes (53): ADAMTS1 ADAP2 AMIGO2 BBC3 BIRC2 BIRC3 BLOC1S6 CCL2 CFB CSF2 CXCL1 CXCL8 DDIT4 DLG5 DST ESM1 FTH1 GADD45A GLUL GRTP1 HBEGF ICAM1 IER3 ITSN2 MACF1 MCC NAP1L1 NFKBIE NHERF1 PIM1 PLAU PLEKHF1 PLK2 PMAIP1 POLD4 PPIA PPP1R15A RAD1 RASSF5 RGCC RNF7 S1PR2 SPRY1 TBC1D8B TGFBI TICAM1 TKT TNFAIP3 TNFRSF10B TNIP1 TPM1 TPM3 TRAF1

Column: 1471-2164-11-241-S9.XLS-GO_0002474-symbol
Caption: the additional material (Additional files 1, 2, 3, 4, 5, 6, 7, 8 and **9**)  Additional file 9Complete lists of differentially expressed genes in the significant GO categories between 3 and 6 h of TNFα stimulation. The differentially expressed genes of each significant GO category are listed on a separate worksheet, labeled with the GO category number  Click here for file
Genes (5): B2M HFE HLA-B HLA-C TAP2

Column: 1471-2164-11-241-S9.XLS-GO_0006366-symbol
Genes (34): ADRB2 AHR BATF3 BLZF1 BMAL1 BRIP1 CEBPD ELF1 ERF ETV7 FOSL1 FOXF2 GTF2B GTF2H4 IRF7 LCOR MEIS2 MYC MYD88 NFAT5 NFATC1 NFE2L2 NFIL3 NMI NR3C1 PRDM4 RREB1 STAT1 STAT2 STAT3 TFAP2A THRB USF1 ZMIZ2

Column: 1471-2164-11-241-S9.XLS-GO_0006955-symbol
Genes (38): AIM2 B2M BST2 CXCL10 CXCL12 ELF1 GBP1 GBP4 GBP5 GTPBP1 HFE HLA-B HLA-C HMOX1 IFI35 IFI6 IFITM2 IKBKE IL18BP IL32 IL6 IL7R NFIL3 NUDCD1 OAS1 OAS2 OAS3 OASL PDCD1LG2 PSMB8 PSMB9 PTX3 SAMHD1 TAP1 TAP2 TNFSF10 TNFSF13B TRIM22

Column: 1471-2164-11-241-S9.XLS-GO_0007249-symbol
Genes (13): BST2 CASP1 F2R HMOX1 IKBKE LGALS9 MYD88 NUP62 RELA STAT1 TLR3 TNFSF10 TRIM38

Column: 1471-2164-11-241-S9.XLS-GO_0009607-symbol
Genes (27): APOBEC3G CXCL12 DNAJA1 DNAJB6 EIF2AK2 FOSL1 GNLY IFI16 IFI35 IFI44 IFIH1 IFITM2 IL6 IRF7 ISG15 ISG20 MX1 OAS1 PTX3 RELA RIGI STAT1 STAT2 TLR3 TRIM22 TRIM5 ZC3HAV1

Column: 1471-2164-11-241-S9.XLS-GO_0009615-symbol
Genes (20): CXCL12 EIF2AK2 FOSL1 IFI16 IFI35 IFI44 IFIH1 IRF7 ISG15 ISG20 MX1 MYD88 OAS1 RIGI STAT1 STAT2 TLR3 TRIM22 TRIM5 ZC3HAV1

Column: 1471-2164-11-241-S9.XLS-GO_0043123-symbol
Genes (12): BST2 CASP1 F2R HMOX1 IKBKE LGALS9 MYD88 NUP62 RELA TLR3 TNFSF10 TRIM38

Column: 1471-2164-11-241-S9.XLS-GO_0051704-symbol
Genes (28): ADM APOBEC3G CXCL12 EIF2AK2 FOSL1 GNLY IDO1 IFI16 IFI35 IFI44 IFIH1 IL6 IRF7 ISG15 ISG20 MX1 MYD88 OAS1 PTX3 RELA RIGI STAT1 STAT2 TLR2 TLR3 TRIM22 TRIM5 ZC3HAV1

Column: 1471-2164-11-241-S9.XLS-GO_0065007-symbol
Genes (149): ABL2 ABTB2 ACVR2A ADAMTS1 ADM ADRB2 AHR AMIGO2 APOBEC3G ARHGEF2 ARID5A BATF2 BATF3 BDKRB2 BLZF1 BMAL1 BRIP1 BST2 BTG3 CASP1 CBL CCN5 CD47 CDC42EP2 CEBPD CHRM2 COP1 CPEB2 CXCL10 CXCL12 DACH2 DDIT4 DGKI DKK1 DNAJB6 DNMBP DST E2F5 EBF1 EIF2AK2 EIF2AK4 ELF1 ERF ESR1 ETV6 ETV7 F2R FHL1 FMNL2 FOSL1 FOXF2 FOXN2 GLRX GSN GTF2B GTF2H4 GTPBP1 HELZ2 HERC5 HMOX1 IFI16 IFI6 IFIH1 IKBKE IL6 IL7R IRF7 JAK2 KANK1 KHDRBS3 LCOR LGALS9 LHX8 LIFR MAD2L1BP MAFK MCL1 MEIS2 MN1 MX1 MYC MYD88 NCOA3 NCOA7 NDRG4 NFAT5 NFATC1 NFE2L2 NFIL3 NR3C1 NR4A3 NRP1 NUP62 PARP14 PBXIP1 PML PRDM4 PRKCA PRRX1 PSD3 PTX3 RAPGEF4 RARG RASGRF2 RELA RGMB RGS20 RHOJ RICTOR RREB1 SAP130 SATB2 SERTAD1 SIX5 SLIT2 SON SP100 SP110 STAT1 STAT2 STAT3 STC1 STK17B SUPT7L SYNGAP1 TBC1D2B TFAP2A THRB TLK2 TLR2 TLR3 TNFSF10 TNFSF13B TOB1 TOX TRIM22 TRIM38 UBE2L6 USF1 USP6NL VEGFC WARS1 WHRN XRN1 ZBTB43 ZMIZ2 ZNF107 ZNF397 ZNFX1

Column: 1471-2164-11-241-S6.XLS-GO_0002474-symbol
Caption: categories are presented in the additional material (Additional files 1, 2, 3, 4, 5, **6**)  Additional file 6Complete lists of differentially expressed genes in the significant GO categories between 1 and 3 h of TNFα stimulation. The differentially expressed genes of each significant GO category are listed on a separate worksheet, labeled with the GO category number  Click here for file
Genes (7): HFE HLA-A HLA-B HLA-C HLA-F HLA-G MICA

Column: 1471-2164-11-241-S6.XLS-GO_0006366-symbol
Genes (43): CEBPD CITED2 CREB5 ERF FOXF2 GLIS3 GTF2H4 HES1 IRF2 KLF5 KLF7 KLF9 MAX MSC MSX1 MYC NCOA2 NFATC1 NFKB1 NMI NPAS2 PPARD PRDM1 RFX5 RREB1 RYBP SMAD1 SMAD3 SOD2 SQSTM1 STAT1 STAT3 STAT5A TCF12 TCF4 TFAP2C THRA TNF TRPS1 UBN1 UBP1 USF1 ZNF281

Column: 1471-2164-11-241-S6.XLS-GO_0006915-symbol
Genes (21): ADORA2A CASP7 CD40 CKAP2 CSRNP1 DDIT4 DRAM1 EVA1A GADD45B GJA1 JAK2 NFKBIA PPARD RNF144B RYBP SEMA6A SQSTM1 SRGN TNFRSF14 TP53INP1 UNC5B

Column: 1471-2164-11-241-S6.XLS-GO_0006916-symbol
Genes (16): BAG3 BIRC2 BIRC3 CCL2 CSF2 FAS MCL1 NFKB1 RASA1 RELA SFRP1 SOCS3 STAT5A TNF TNFAIP8 TNFSF18

Column: 1471-2164-11-241-S6.XLS-GO_0006950-symbol
Genes (56): ADM ADORA2A AKR1B1 APCS APOL2 APOL3 BDKRB1 BDKRB2 BIRC2 BTG2 C3 CCL2 CCN2 CD40 CFB CHST2 CITED2 CXCL1 CXCL10 CXCL3 DNAJA1 EGFR F2R GADD45B GJA1 GPR68 GTF2H4 HDAC5 ICOSLG IL6 IRAK2 ITGA2 MAP2K1 MAP3K5 MICA MICB MSH5 NBN NFKB1 NINJ1 NMI PML PTX3 RBM24 RELA RIPK2 S1PR3 SMAD3 SOD2 SQSTM1 STAT3 STAT5A TFPI2 TLR3 TNFAIP6 ZFP36

Column: 1471-2164-11-241-S6.XLS-GO_0006954-symbol
Genes (26): ADORA2A APCS APOL2 APOL3 BDKRB1 BDKRB2 CCL2 CD40 CFB CHST2 CXCL1 CXCL10 CXCL3 GPR68 HDAC5 IL6 IRAK2 NFKB1 NMI PTX3 RELA RIPK2 S1PR3 STAT3 TLR3 TNFAIP6

Column: 1471-2164-11-241-S6.XLS-GO_0006955-symbol
Genes (50): CBLB CD274 CD40 CSF2 CXCL1 CXCL10 CXCL3 ETS1 FAS GBP1 GBP2 GBP3 GBP4 GBP5 GTPBP1 HFE HLA-A HLA-B HLA-C HLA-F HLA-G ICOSLG IFI35 IKBKE IL15 IL32 IL7R MICA MICB NFKB2 OAS2 OAS3 OASL PAG1 PSMB8 PSMB9 PTX3 RELB SEMA3C SQSTM1 STAT5A TAP1 TAP2 TAPBP TCF12 TNFRSF14 TNFSF18 TRAF2 TRIM22 XBP1

Column: 1471-2164-11-241-S6.XLS-GO_0007165-symbol
Genes (82): ABL2 ADAM33 ADAMTS1 ADGRL2 ADM AGRN ALCAM ALDH2 ARHGAP12 ARHGAP31 BCL9 BDKRB1 BDKRB2 BIRC3 C3 CAMK2G CBL CBLB CD274 CD83 CNTNAP1 CSF2 CXCL10 CXCL3 DDR1 DST EPHA2 EPHB4 EPS8 FAS FLT3LG FZD4 GPR68 GTPBP1 HBS1L ICOSLG IFNGR1 IFNGR2 IL15 IL15RA IL6 IL7R IRAK3 ITGA1 ITGA2 ITGB8 LYST MAP2K1 MTSS1 MTSS2 MYO10 NEDD9 NFKB1 NFKB2 NFKBIB NPAS2 OPTN PDE4D PDGFRA PTCH1 PTGES PTPN1 RAPH1 RASSF4 RGMB SEMA3C SEMA6A SFRP1 SLC19A2 SMAD9 TGFBR3 TIMP3 TLE4 TNFAIP6 TNFRSF14 TNFSF18 TRAF1 TRAF3 TRIP10 TYMP UNC5B WNT9A

Column: 1471-2164-11-241-S6.XLS-GO_0007169-symbol
Genes (12): AGRN BDKRB2 CCN2 DDR1 EPHA2 EPHB4 MTSS1 NCOA4 PDGFRA SEMA3C TFG TIMP3

Column: 1471-2164-11-241-S6.XLS-GO_0007249-symbol
Genes (19): APOL3 BIRC2 CD40 F2R FLNA GJA1 IKBKE IRAK2 NFKBIA NUP62 RELA RIPK2 SLC20A1 SQSTM1 STAT1 TFG TICAM2 TNF TRIM38

Column: 1471-2164-11-241-S6.XLS-GO_0007254-symbol
Genes (9): EDA2R HIPK2 MAP3K12 MAP3K5 TAOK3 TLR3 TNF TNFRSF19 WNT5A

Column: 1471-2164-11-241-S6.XLS-GO_0007259-symbol
Genes (7): CCL2 IFNAR1 IFNAR2 NMI SOCS3 STAT3 STAT5A

Column: 1471-2164-11-241-S6.XLS-GO_0008283-symbol
Genes (44): ADAMTS1 ADM BTG2 BTG3 CD274 CD40 CSF2 CXCL1 CXCL10 EDNRA EGFR EPHB4 EPS8 ERF ETS1 FGF2 FLT3LG GAS1 GJA1 HES1 ICOSLG IL15 IL15RA IL6 IRF2 JAK2 KLF5 MAP2K1 MYC NFKBIA NUMBL NUP62 PDGFRA PIM1 PPARD PTCH1 RIPK2 S1PR3 SMAD1 STAT5A TNF TRIB1 TSPY1 UHRF2

Column: 1471-2164-11-241-S6.XLS-GO_0009605-symbol
Genes (44): ADM ADORA2A APCS APOL2 APOL3 BDKRB1 BDKRB2 C3 CCL2 CCN2 CD40 CFB CHST2 CNTNAP1 CXCL1 CXCL10 CXCL3 F2R FGF2 GJA1 GPR68 HDAC5 IL6 IRAK2 ITGA1 ITGA2 MAP2K1 NFKB1 NINJ1 NMI PLD1 PTX3 RBM24 RELA RIPK2 S1PR3 STAT3 STAT5A TFPI2 TLR3 TNF TNFAIP6 TYMP ZFP36

Column: 1471-2164-11-241-S6.XLS-GO_0009607-symbol
Genes (20): APOBEC3G CFB DNAJA1 IFI35 IFI44 IFIH1 IFNAR1 IFNAR2 IFNGR1 IFNGR2 IL6 NFKBIA PTX3 RELA RIGI STAT1 TLR3 TNF TRIM22 ZC3HAV1

Column: 1471-2164-11-241-S6.XLS-GO_0009615-symbol
Genes (14): APOBEC3G IFI35 IFI44 IFIH1 IFNAR1 IFNAR2 IFNGR1 IFNGR2 RELA RIGI STAT1 TNF TRIM22 ZC3HAV1

Column: 1471-2164-11-241-S6.XLS-GO_0009966-symbol
Genes (31): APOL3 BIRC2 CD40 CITED2 CLCF1 DDIT4 DKK1 DKK2 EDA2R F2R FLNA GJA1 HIPK2 IKBKE NFKBIA PLPP3 RELA RGS12 RIPK2 SLC20A1 SMAD3 SMURF1 SOCS3 SQSTM1 TAOK3 TFG TICAM2 TLR3 TNF TNFRSF10B TRIM38

Column: 1471-2164-11-241-S6.XLS-GO_0016265-symbol
Genes (67): ADORA2A BAG3 BCL2L11 BID BIRC2 BIRC3 BTG2 CASP4 CASP7 CCL2 CD40 CKAP2 CLCF1 CSF2 CSRNP1 DAPK2 DDIT4 DRAM1 EVA1A F2R FAS FGF2 GADD45B GAS1 GCH1 GJA1 HIPK2 IFIH1 IL6 JAK2 MAP3K5 MCL1 NFKB1 NFKBIA NUP62 OPTN PIM1 PMAIP1 PML PPARD RASA1 RELA RIPK2 RNF144B RYBP SEMA6A SFRP1 SMAD3 SOCS3 SOD2 SQSTM1 SRGN STAT1 STAT5A STK17B TIMP3 TNF TNFAIP8 TNFRSF10B TNFRSF14 TNFRSF19 TNFSF18 TP53INP1 TRAF1 TRAF2 TRAF3 UNC5B

Column: 1471-2164-11-241-S6.XLS-GO_0019882-symbol
Genes (9): HFE HLA-A HLA-B HLA-C HLA-F HLA-G MICA MICB RELB

Column: 1471-2164-11-241-S6.XLS-GO_0030099-symbol
Genes (11): BPGM CSF2 ETS1 JAK2 NFKBIA RELB SNRK STAT5A TLR3 TNF ZFP36

Column: 1471-2164-11-241-S6.XLS-GO_0043123-symbol
Genes (17): APOL3 BIRC2 CD40 F2R FLNA GJA1 IKBKE NUP62 RELA RIPK2 SLC20A1 TFG TICAM2 TLR3 TNF TNFRSF10B TRIM38

Column: 1471-2164-11-241-S6.XLS-GO_0046330-symbol
Genes (5): EDA2R HIPK2 TAOK3 TLR3 TNF

Column: 1471-2164-11-241-S6.XLS-GO_0048468-symbol
Genes (78): ADORA2A AGRN BAG3 BCL2L11 BID BIRC2 BIRC3 BOC BPGM BTG2 CASP4 CASP7 CCL2 CD40 CKAP2 CLCF1 CSF2 CSRNP1 DAPK2 DDIT4 DRAM1 EPHA2 EVA1A F2R FAS FGF2 GADD45B GAS1 GCH1 GJA1 HES1 HIPK2 IFIH1 IL6 IRX5 JAK2 MAP2K1 MAP3K5 MCL1 MDGA1 NFKB1 NFKBIA NRP2 NUMBL NUP62 OPTN OSGIN2 PIM1 PMAIP1 PML PPARD RASA1 RELA RIPK2 RNF144B RYBP SEMA6A SFRP1 SMAD3 SOCS3 SOD2 SQSTM1 SRGN STAT1 STAT5A STK17B TIMP3 TNF TNFAIP8 TNFRSF10B TNFRSF14 TNFRSF19 TNFSF18 TP53INP1 TRAF1 TRAF2 TRAF3 UNC5B

Column: 1471-2164-11-241-S6.XLS-GO_0048522-symbol
Genes (40): APOL3 BIRC2 BOC C3 CBL CD40 CITED2 CLCF1 CREB5 EDA2R ETS1 F2R FLNA FOXF2 GJA1 GLIS3 IKBKE NCOA2 NCOA3 NCOA4 NEDD4L NFKB1 NPAS2 NUP62 PDPN PPARD PTX3 RELA RGMB SAMD4A SLC20A1 SMAD1 SQSTM1 TAOK3 TCF4 TFG TICAM2 TLR3 TRERF1 TRIM38

Column: 1471-2164-11-241-S6.XLS-GO_0048523-symbol
Genes (38): BAG3 BIRC2 BIRC3 CCL2 CLCF1 CSF2 DDIT4 DKK1 DKK2 DST EGFR FAS MCL1 MTSS1 MYC NBN NFKB1 NFKBIA NFKBIE PIM1 PRR5 PTCH1 RASA1 RASSF4 RDX RELA RGS12 SFRP1 SMURF1 SOCS3 SOD2 STAT5A TAOK3 TLR3 TNFAIP8 TNFSF18 XRN1 ZFP36

Column: 1471-2164-11-241-S6.XLS-GO_0048731-symbol
Genes (79): ADM ADORA2A AGRN AHNAK2 ALDH3A2 APOLD1 BIRC2 BMP1 BMP5 BOC BPGM BTG2 CCL2 CCN2 CHRM2 CITED2 CLCF1 CSF2 CXCL1 CXCL10 EDA2R EGFR ENC1 EPHA2 EPHB4 ETS1 FGF2 FLNA FOXF2 GAS1 GJA1 HDAC5 HES1 IL6 ITGA2 JAK2 KLF5 LAMA3 MAP2K1 MDGA1 MSX1 MTSS1 MTSS2 NAV1 NCOA4 NFKB2 NFKBIA NINJ1 NPAS2 NRG1 NRP2 NUMBL PDGFRA PDPN PLPP3 PML PPARD PTCH1 RASA1 RELB ROBO4 SEMA6A SMAD1 SMN1 SMURF1 SNRK SRGN STAT3 STAT5A TCF12 TLR3 TNF TRPS1 TSPY1 TYMP UGCG WNT5A ZEB2 ZFP36

Column: 1471-2164-11-241-S6.XLS-GO_0048869-symbol
Genes (101): ADORA2A AGRN AHNAK2 APOLD1 BAG3 BCL2L11 BID BIRC2 BIRC3 BMP1 BMP5 BOC BPGM BTG2 CASP4 CASP7 CCL2 CCN2 CD40 CKAP2 CLCF1 CSF2 CSRNP1 DAPK2 DDIT4 DRAM1 EDA2R EPHA2 ETS1 EVA1A F2R FAS FGF2 GADD45B GAS1 GCH1 GJA1 HDAC5 HES1 HIPK2 IFIH1 IL6 IRX5 JAK2 MAP2K1 MAP3K5 MCL1 MDGA1 NAV1 NFKB1 NFKBIA NRG1 NRP2 NUMBL NUP62 OPTN OSGIN2 PAPPA PIM1 PMAIP1 PML PPARD RASA1 RELA RELB RIPK2 RNF114 RNF144B ROBO4 RYBP SEMA6A SFRP1 SMAD3 SMURF1 SNRK SOCS3 SOD2 SQSTM1 SRGN STAT1 STAT5A STK17B TFAP2C TIMP3 TLL2 TLR3 TNF TNFAIP8 TNFRSF10B TNFRSF14 TNFRSF19 TNFSF18 TP53INP1 TRAF1 TRAF2 TRAF3 TSPY1 TYMP UHRF2 UNC5B ZFP36

Column: 1471-2164-11-241-S6.XLS-GO_0050789-symbol
Genes (203): ABR ABTB2 ADAMTS1 ADM ADORA2A APOBEC3G APOL3 BAG3 BAZ2A BCL2L11 BID BIRC2 BIRC3 BOC BTG2 BTG3 C3 CASP4 CBL CCL2 CCN2 CD274 CD40 CEBPD CFB CHRM2 CITED2 CLCF1 CPEB2 CREB5 CSF2 CXCL1 CXCL10 DAPK2 DDIT4 DENND4A DKK1 DKK2 DNMBP DST EDA2R EGFR EPHB4 ERF ETS1 F2R FAS FGF2 FLNA FLT3LG FOXF2 GAS1 GCH1 GJA1 GLIS3 GRTP1 GTF2H4 HDAC5 HELZ2 HES1 HIPK2 HIVEP2 ICAM1 ICOSLG IFIH1 IKBKE IL15 IL6 IL7R IQSEC1 IRAK3 IRF2 IRX3 IRX5 JAK2 KLF5 KLF7 KLF9 LAMA3 LHX8 MACROH2A2 MAP3K5 MAX MCL1 MKNK2 MSC MSX1 MTSS1 MYC NBN NCOA2 NCOA3 NCOA4 NCOA7 NEDD4L NEDD9 NFATC1 NFKB1 NFKB2 NFKBIA NFKBIE NKX3-1 NPAS2 NR4A3 NRG1 NUP62 PAG1 PARP14 PDPN PIM1 PLPP3 PMAIP1 PML PPARD PRDM1 PRDM8 PREX1 PRR5 PRRX1 PTCH1 PTX3 RALGDS RASA1 RASGRF2 RASSF4 RDX RELA RELB RERE RFX2 RFX5 RGCC RGMB RGS12 RIPK2 ROBO4 RREB1 RUNX1T1 RYBP S1PR3 SAMD4A SBNO2 SFRP1 SIPA1L2 SLC20A1 SMAD1 SMAD3 SMAD9 SMG7 SMURF1 SOCS3 SOD2 SP110 SPATA13 SQSTM1 SRGN STAT1 STAT3 STAT5A STK17B SYNGAP1 TAOK3 TBC1D16 TBC1D2B TCF12 TCF4 TFAP2C TFG THRA TICAM2 TIMP3 TLE4 TLR3 TNF TNFAIP8 TNFRSF10B TNFRSF19 TNFSF18 TNIP1 TPM1 TRAF1 TRAF2 TRAF3 TRERF1 TRIM22 TRIM38 TRPS1 UBN1 UBP1 UHRF2 USF1 XBP1 XRN1 ZBTB24 ZBTB4 ZBTB9 ZEB2 ZFP36 ZMYM2 ZNF281 ZNF395 ZNF618 ZNFX1

Column: 1471-2164-11-241-S6.XLS-GO_0051704-symbol
Genes (26): ADM APOBEC3G HIPK2 IFI35 IFI44 IFIH1 IFNAR1 IFNAR2 IFNGR1 IFNGR2 IL6 KLF9 NFKBIA PAPPA PPARD PTX3 RELA RIGI SMAD3 STAT1 STAT5A TLR3 TNF TNIP1 TRIM22 ZC3HAV1
